Paper: PMC11564164
Source: Rummagene, which extracts columns of genes from supplementary tables. Genes are given as human symbols even where the study used another organism, and not in the table's order.

Column: fnins-18-1376288.nxml-Table_2-Genes; fnins-18-1376288.nxml-Table_3-Unnamed_0
Genes (12): PLCG2, ABCA7, PLXNA4, SORCS1, APOE, CD2AP, ECHDC3, TRIP4, CD33, PFDN1, SORL1, PILRA
